Paper: PMC9489889
Gene lists read by software from the paper's tables and supplementary files (Rummagene). Names were converted to human gene symbols, whatever the organism studied; row order is not kept.

Column: EXCLI-21-852-s-001.xlsx-Supplementary_Table_3-Unnamed_7
Caption: Supplementary data
Genes (1427): AADAC ABCA3 ABCA4 ABCB11 ABCC3 ABCC9 ABCG4 ABLIM3 ACHE ACKR2 ACOX2 ACP7 ACSS3 ACTBL2 ACTC1 ACTL8 ADAD2 ADAM12 ADAM28 ADAMTS10 ADAMTS12 ADAMTS19 ADAMTS5 ADAMTS6 ADAMTS7 ADAMTSL4 ADD2 ADGRE1 ADGRG2 ADRA1B ADRA1D ADRB3 ADTRP AEBP1 AFAP1L1 AFP AGR2 AGR3 AGT AGTR1 AJAP1 AK5 AKAP12 AKR1B10 AKR1B15 AKR7A3 AKR7L ALDH1A3 ALDH3B1 ALDOB ALOX12B ALPK2 ALPP AMIGO2 AMOTL2 ANK1 ANKFN1 ANKRD1 ANKUB1 ANO4 ANOS1 ANTXR1 ANTXR2 ANXA10 AOC1 AOPEP AOX1 APELA APLN APOB APOBEC3A AQP10 AQP5 AQP7 AQP8 AREG ARHGAP20 ARHGAP24 ARHGAP29 ARHGAP33 ARHGAP42 ARHGEF26 ARL14 ARL14EPL ARMCX2 ASB4 ASCL2 ASCL4 ASIC2 ASPG ASPHD1 ASTN1 ASXL3 ATCAY ATG9B ATOH1 ATOH8 ATP13A5 ATP7B ATP8A2 AXIN2 AXL B3GNT3 B3GNT7 B4GALNT2 B4GALT1 BARX2 BASP1 BBOX1 BCAM BCAR3 BCL11A BCO1 BEAN1 BEX1 BHLHE41 BICC1 BIRC3 BMP1 BMP6 BMPER BMPR1B BPIFA1 BPIFA2 BPIFB1 BPIFB2 BPIFB4 BRME1 C10orf67 C11orf86 C11orf87 C19orf81 C1GALT1C1L C1QTNF1 C1QTNF6 C1orf146 C1orf94 C20orf141 C3 C4A C4B C4BPA C4BPB C4orf17 C4orf51 C5AR2 C7orf57 C8orf48 C8orf74 C9 CA8 CABP4 CACNA1C CACNA2D3 CACNG7 CACNG8 CADM1 CALB1 CALB2 CAMK2B CAMK2N1 CAPN5 CARD11 CARMIL3 CASQ2 CATSPER1 CAV1 CAVIN1 CAVIN3 CBLN2 CCBE1 CCDC160 CCDC177 CCDC190 CCDC198 CCDC27 CCDC40 CCDC42 CCDC68 CCDC8 CCDC80 CCDC9B CCIN CCK CCL19 CCL2 CCN1 CCN2 CCN4 CCND1 CCND2 CCR3 CD1D CD276 CD59 CDC42EP3 CDC42EP5 CDH11 CDH13 CDH15 CDH2 CDH22 CDH4 CDK5R2 CDYL2 CEACAM5 CEACAM7 CECR2 CEMIP CENPM CEP112 CEP126 CERCAM CES1 CFAP206 CFAP221 CFAP263 CFAP300 CFAP46 CFAP57 CFAP90 CFAP92 CFAP95 CFAP99 CFTR CGA CGB3 CGB5 CGB8 CHGA CHIT1 CHODL CHPF CHRM1 CHRNA6 CHST6 CHST8 CIB4 CIMAP3 CKM CLC CLCF1 CLCN4 CLCNKA CLCNKB CLDN10 CLDN11 CLDN20 CLDN9 CLEC2L CLEC4M CLIC3 CLIC5 CLMP CLTRN CLU CLUL1 CNGB1 CNIH2 CNTN4 CNTN5 CNTNAP2 CNTNAP3 COCH COL10A1 COL11A1 COL12A1 COL17A1 COL1A1 COL1A2 COL22A1 COL25A1 COL26A1 COL28A1 COL3A1 COL4A1 COL4A2 COL4A3 COL4A4 COL4A5 COL4A6 COL5A1 COL5A2 COL6A1 COL6A2 COL6A3 COL8A1 COL9A3 CORO2B COTL1 COXFA4L2 CP CPA3 CPAMD8 CPM CPN2 CPS1 CPZ CREB3L1 CREG2 CRIM1 CRISP3 CRISPLD1 CRISPLD2 CRLF1 CRP CRPPA CRTAC1 CRYAB CSAG1 CSAG2 CSAG3 CSDC2 CSF2 CSH2 CSMD2 CSMD3 CSPG4 CST6 CT83 CTHRC1 CTSB CTSE CXCL1 CXCL12 CXCL2 CXCL3 CXCL5 CXCL8 CXorf58 CYGB CYP11A1 CYP1B1 CYP24A1 CYP26A1 CYP2B6 CYP2C9 CYP2E1 CYP8B1 CYTH3 CYYR1 DAAM2 DACT1 DAPK1 DAW1 DCBLD2 DCDC2 DCLK1 DDIT4L DDN DDR2 DENND5B DHRS9 DIO3 DIPK1C DISP2 DKK1 DKK3 DLC1 DLG2 DLGAP1 DLL1 DMBT1 DMRT1 DNAH17 DNAI3 DNAJC5G DNASE1L3 DNASE2B DNER DOK5 DOK7 DPP6 DPYSL4 DRAM1 DRC11 DRC7 DRD1 DRD2 DSCAM DSG1 DTHD1 DUSP1 DUSP4 DUSP5 DYNC1I1 E2F2 ECEL1 ECM1 EDA2R EDDM13 EDNRA EFEMP1 EFEMP2 ELFN2 ELMOD1 EMB EMILIN1 EMP3 EMX2 EN1 ENC1 ENDOU ENKUR ENPP1 ENTPD7 ENTPD8 ENTREP1 EPDR1 EPGN EPHB2 EPPIN EPS8L3 ERFL ERICH2 ERLN ERN2 ERP27 ERVV-1 ESRRB ETS1 EVA1A EVPLL EZH2 F12 F2 F3 FABP12 FABP7 FADS3 FAM110B FAM163A FAM169A FAM181B FAM184B FAM43B FAP FAT3 FAT4 FBLN2 FBLN5 FBN1 FBN2 FBXL7 FBXO2 FCRLA FDCSP FER1L5 FER1L6 FERMT2 FEZ1 FEZF1 FGB FGF14 FGF5 FGF8 FGL1 FHL1 FHOD3 FJX1 FKBP10 FKBP6 FLI1 FLRT3 FMN1 FMOD FN1 FNDC1 FNDC11 FNDC3B FNDC4 FOLR1 FOLR3 FOS FOSB FOXA2 FOXB1 FOXC2 FOXD4L3 FOXL2 FOXL2NB FOXN1 FOXP2 FPR2 FRMD5 FRMPD1 FRMPD2 FRMPD4 FST FSTL1 FSTL3 FUT4 FYB2 FZD2 FZD9 G0S2 GABBR2 GAD2 GALNT1 GALNT13 GALNT4 GARIN1B GARIN5B GAS1 GASK1B GATA2 GATA3 GATA4 GATA5 GATA6 GBP6 GBX2 GCK GCNT1 GCNT3 GCOM1 GDF15 GDF7 GFAP GFRA3 GIP GJB1 GJD3 GKN1 GLB1L2 GLIPR1 GLIS2 GLIS3 GLP2R GLS2 GLT8D2 GLYATL2 GOLGA6L22 GOLGA6L6 GOLGA6L7 GPA33 GPC4 GPR141 GPR173 GPR27 GPR63 GPR85 GPRC5A GPSM1 GPX8 GRAMD1B GRAPL GREB1 GREB1L GREM1 GSDME GSPT2 GSTA1 GSTA4 GTSF1 GTSF1L GUCA1A GUCA1C GYPE GYS2 H2AC12 H3C13 H3C7 H4C1 H4C2 H4C6 HAS1 HBA2 HBD HBG2 HCN4 HDX HEG1 HEPH HEPHL1 HEYL HGD HHIP HHIPL1 HIC1 HLF HMCN1 HMGA2 HMGB2 HMGN5 HMX2 HNF1B HNF4A HOXA1 HOXC12 HP HPCA HPN HPSE2 HRCT1 HRH1 HRH2 HRNR HS3ST5 HSD17B2 HSD17B3 HSPB3 HSPB7 HTR1B HTR1D HTR3C IFITM2 IGF2BP1 IGFBP1 IGFBP3 IGFBP5 IGFBP6 IGFBP7 IGFL2 IGFN1 IGSF22 IGSF23 IGSF9B IL11 IL13RA2 IL18 IL1A IL1B IL1RAPL1 IL24 IL33 IL33R IL6 INHA INHBA INHBB INPP4B INSC INSL4 INSM1 INSM2 INSRR INSYN2B IP6K3 IRAG1 IRAK3 IRS1 ISL2 ITGA3 ITGA5 ITGA6 ITGB1 ITGB3 ITGB6 ITGBL1 ITPKA ITPR2 ITPRID1 JHY JPH2 JPH3 KANK4 KCNA1 KCNB2 KCND2 KCNE4 KCNF1 KCNIP1 KCNJ11 KCNJ12 KCNJ16 KCNK15 KCNK3 KCNK7 KCNK9 KCNQ2 KDELR3 KEL KIAA0319 KIAA1549L KIF6 KIF7 KIRREL1 KIRREL3 KISS1 KISS1R KLF17 KLHL29 KLHL30 KLHL4 KLK4 KLK5 KLK7 KLK8 KLRG2 KNDC1 KRABD1 KRT12 KRT13 KRT15 KRT2 KRT222 KRT23 KRT3 KRT31 KRT32 KRT36 KRT39 KRT76 KRT79 KRT84 KRTAP19-1 KRTAP2-3 KRTAP3-1 KY L1CAM L3MBTL4 LAMA1 LAMA3 LAMA4 LAMB1 LAMC1 LAMC2 LBP LCN1 LDOC1 LGALS1 LGI3 LHB LHFPL3 LHFPL7 LHX1 LHX2 LHX5 LIF LIFR LIMA1 LIMCH1 LIPG LOC100996696 LONRF2 LOXHD1 LOXL2 LOXL4 LPAR1 LPCAT1 LRCH2 LRG1 LRP1B LRRC10B LRRC15 LRRC4 LRRC43 LRRC4C LRRC73 LRRN1 LRRN4 LRRTM2 LTBP2 LTF MAEL MAG MAGEA10 MAGEC2 MAMDC2 MAML2 MAP1LC3C MAP6 MAP9 MAPT MARCHF10 MARCHF4 MAT1A MATN3 MCEMP1 MEDAG MEGF10 MEGF11 MEIS3 MESP2 METTL24 MFAP5 MGAM MGAT5B MICAL2 MICU3 MISP MISP3 MITF MLIP MLNR MLPH MME MMP1 MMP10 MMP12 MMP13 MMP14 MMP15 MMP16 MMP2 MMP3 MMP7 MMP9 MOBP MOCS1 MORN5 MOXD1 MPV17L MRGPRF MSC MSGN1 MSH4 MSLN MSRB3 MSX2 MT1A MT1H MT2A MTUS2 MUC12 MUC16 MUC2 MUC20 MUC3A MUC5B MUC6 MUSK MXD3 MXRA5 MYADM MYB MYCN MYL9 MYO16 MYO1B MYO3A MYOCD MYOM3 MYOZ2 NALCN NALF1 NAV3 NBEA NCF2 NDN NDRG4 NDST3 NEDD9 NEGR1 NELL2 NETO1 NEURL1 NEUROG2 NFE2 NHLRC4 NID1 NID2 NKAIN2 NKAIN4 NKX2-2 NKX2-3 NKX2-8 NKX3-1 NLGN4X NLRP10 NLRP3 NME5 NME8 NMNAT2 NNMT NOG NOL4L NOS2 NOTO NOX4 NPPC NPR2 NPTX1 NPTXR NPY4R NPY4R2 NR2F2 NR4A1 NR4A3 NRG1 NRK NRN1 NRXN3 NT5E NTN4 NTRK2 NTSR1 NUDT10 NWD1 NXNL2 NXPE2 NXPH2 NXPH4 NYAP2 OBSL1 OCA2 OLIG2 OLR1 OPCML OR10H1 OR13A1 OR1F1 OR1J1 OR1J2 OR1J4 OR7D2 ORM1 ORM2 OSBP2 OVCH1 OVCH2 P2RX6 P4HA3 PABPC4L PABPN1L PADI1 PADI2 PADI3 PADI4 PAEP PALM2AKAP2 PALM3 PAPPA PAX7 PAX8 PCBP3 PCDH7 PCDH9 PCDHA10 PCDHA11 PCDHA12 PCDHAC1 PCDHAC2 PCDHB2 PCDHB4 PCDHB5 PCDHB6 PCDHGA12 PCDHGA2 PCDHGA8 PCDHGB2 PCDHGB4 PCDHGB7 PCDHGC4 PCDHGC5 PCSK1 PCSK2 PDCD1LG2 PDCL2 PDE2A PDE3A PDE4C PDE7B PDGFC PDGFRL PDZD2 PDZRN3 PEAR1 PF4 PGM2L1 PGPEP1L PGR PHYHIP PHYHIPL PI15 PIGR PIK3C2G PITX1 PKD1L2 PKDCC PKNOX2 PLA2G2D PLCXD2 PLEKHH2 PLIN5 PLK2 PLPP4 PLPPR3 PLPPR5 PLXNA4 PMEPA1 PNMA2 PNMA5 PNMA6E PNMA8A PNPLA5 POMC PORCN POSTN POU2AF3 POU5F1B POU6F2 PPBP PPFIA2 PPP1R14A PPP1R27 PPP1R3B PPP1R3C PPP4R4 PRIMA1 PRKCG PRL PROK2 PROM1 PROSER2 PRPH PRR16 PRR18 PRR5L PRSS2 PRSS23 PRSS33 PRSS35 PSG1 PSG4 PSG5 PSG6 PSG9 PTGER2 PTGES PTGFR PTGS1 PTGS2 PTHLH PTN PTPRB PTPRG PTPRM PTPRN PTPRR PTX3 PXDN PZP QPRT QRFPR RAB40A RAD21L1 RAD51AP2 RAET1G RAI14 RARRES1 RASGRF1 RASSF8 RBM24 RBMS2 RBPMS RBPMS2 RCN3 RD3 RDH8 RECK REN RFLNA RGL3 RGMA RGS7BP RHBDL3 RHOB RHOBTB2 RHOF RIMS4 RIPOR1 RIPOR3 RLBP1 RNASE7 RNF157 RNF225 RNF32 ROPN1L ROR1 RORC RPS6KA2 RPS6KA6 RRAD RRAS2 RSPO4 RUNDC3A RXFP1 S1PR3 SAA1 SAA2 SAA4 SALL4 SAMD4A SARDH SCARA3 SCARF2 SCGB2A2 SCGB3A1 SCML2 SCN5A SEC14L4 SEC14L6 SEMA3A SEMA3B SEMA3D SEMA3E SEMA5A SEMA5B SEMA7A SEMG2 SERINC2 SERINC4 SERP2 SERPINA1 SERPINA10 SERPINA3 SERPINA5 SERPINA6 SERPINB12 SERPINB7 SERPINE1 SERPINE2 SERPINH1 SERPINI2 SEZ6L2 SFRP1 SGCD SGCE SGPP1 SH3KBP1 SH3RF3 SH3TC2 SHANK1 SHANK2 SHC3 SHC4 SHISA2 SHISA4 SHISA8 SHISAL1 SHROOM3 SIGLEC15 SIK1 SLC12A5 SLC13A5 SLC16A2 SLC16A3 SLC16A4 SLC16A6 SLC17A9 SLC19A3 SLC1A6 SLC22A3 SLC22A31 SLC22A4 SLC22A7 SLC24A2 SLC25A48 SLC26A5 SLC2A10 SLC2A6 SLC30A3 SLC31A2 SLC34A1 SLC34A2 SLC35F3 SLC37A2 SLC38A11 SLC38A4 SLC38A8 SLC39A14 SLC44A3 SLC44A4 SLC45A1 SLC52A1 SLC5A5 SLC5A8 SLC60A1 SLC6A14 SLC6A2 SLC6A20 SLC6A4 SLC7A10 SLC7A2 SLC7A4 SLC7A5 SLC8A3 SLC9A9 SLCO2A1 SLITRK6 SMARCA1 SMIM1 SMIM24 SMIM31 SMIM45 SMOC1 SNAP25 SNAP91 SNCG SNPH SORBS2 SORCS2 SOST SOX1 SOX2 SOX5 SP9 SPAAR SPATA19 SPDEF SPEF2 SPINK4 SPIRE1 SPMIP3 SPOCD1 SPOCK1 SPON1 SPRED3 SPRR2A SPTB SPTLC3 SRPX SRPX2 SSC4D SSC5D SSTR1 ST3GAL4 ST6GAL1 ST6GALNAC1 ST6GALNAC5 ST8SIA1 STARD13 STC1 STEAP4 STMN3 SULF1 SULF2 SULT1A2 SULT1B1 SULT1E1 SULT4A1 SUN3 SUSD1 SUSD4 SUSD5 SVEP1 SYCP2L SYNC SYNDIG1 SYT12 SYT14 SYT16 TAFA5 TAGLN TBR1 TBX18 TCEAL5 TCF21 TCHHL1 TCL1A TCN1 TDO2 TDRP TEX15 TEX19 TEX35 TFAP2B TFF1 TFF2 TFF3 TFPI2 TGFA TGFB1I1 TGFB2 TGFBI TGFBR2 TGFBR3L TGM2 TGM4 TGM5 TH THBS1 THPO THSD4 TIMP1 TIMP2 TIMP3 TIMP4 TINAGL1 TINCR TLL1 TM4SF5 TM6SF2 TMC3 TMC5 TMEM123 TMEM151A TMEM158 TMEM169 TMEM225B TMEM263 TMEM266 TMEM270 TMEM47 TMEM52B TMEM61 TMEM71 TMEM74 TMEM82 TMPRSS11A TMPRSS2 TMPRSS3 TMPRSS7 TMSB15A TNC TNFAIP6 TNFRSF12A TNFRSF19 TNFSF12-TNFSF13 TNFSF15 TNFSF18 TNFSF9 TNNC1 TNNT3 TNS1 TNS3 TOX2 TP53AIP1 TPM1 TPSD1 TRABD2A TRARG1 TREM1 TRIM17 TRIM50 TRIM54 TRIM6 TRIM73 TRIM74 TRIML2 TRMT9B TRNP1 TRPA1 TRPC1 TRPC4 TRPC6 TSKS TSPAN1 TSPAN2 TSPAN4 TSPAN7 TSPAN8 TSPYL5 TTLL6 TTYH3 TUBAL3 TUBB4A TWIST2 UBXN10 UCP1 UGT1A7 UGT1A8 UMODL1 UNC5A UNC5C UNC80 UPB1 UPK1A UPK3B USH1C USP44 VASN VAT1L VCAN VCX3B VEGFC VEPH1 VGLL1 VGLL3 VSIG2 VSTM1 VSTM2L VTCN1 VTN WDR49 WDR86 WFDC13 WFDC2 WFIKKN2 WNK2 WNT3A WNT6 WNT7A WSCD1 WSCD2 WT1 WTIP XIRP1 ZAN ZBED2 ZBED6 ZBTB7C ZC4H2 ZFP28 ZFP42 ZG16 ZG16B ZIC1 ZKSCAN7 ZMAT4 ZNF134 ZNF229 ZNF280B ZNF285 ZNF334 ZNF43 ZNF454 ZNF469 ZNF486 ZNF549 ZNF582 ZNF583 ZNF608 ZNF610 ZNF660 ZNF683 ZNF701 ZNF772 ZNF853 ZNF860 ZNF880 ZNF91 ZPLD1 ZSCAN18 ZSCAN4
